Gene lists read by software from the paper's tables and supplementary files (Rummagene). Names were converted to human gene symbols, whatever the organism studied; row order is not kept.

Genes (7): BARD1 FANCA MLH1 MUTYH NDP NF1 TP53
Column: v1.xml-Table_1-GPV

Paper: PMC12353165
